Paper: PMC8739800
Gene lists read by software from the paper's tables and supplementary files (Rummagene). Names were converted to human gene symbols, whatever the organism studied; row order is not kept.

Column: Table_1.DOCX-0-Gene_name
Caption: Fold expression was calculated by 2–ΔCT method using 18S rRNA as an endogenous control. **Supplementary Table 1**  Click here for additional data file
Genes (26): ADCY5 APOL3 ATF6 BLNK FIS1 GNAS GRB10 IGF2 IL10 IL13 ITGAV KCNG4 KCNH2 MFN1 NEDD1 NEDD4L NOS3 NRF1 OPA1 OR5H6 PEG10 PEG3 PHLDA2 PPARGC1A TIMP1 TNFSF10
